Paper: PMC7679418
Source: Rummagene, which extracts columns of genes from supplementary tables. Genes are given as human symbols even where the study used another organism, and not in the table's order.

Column: 41598_2020_77346_MOESM4_ESM.xlsx-Redundant_protein_near_region-Unnamed_3
Caption: presented and summarized in subsections “final table” for each region in the supplemental dataset **3**  Supplementary Dataset 3
Genes (75): PRKAR1A ACADVL LDHB YWHAZ IMPA1 NDUFB7 RIDA MDH1 SERPINC1 YWHAE TTR ETFA ECI1 SLMAP GC TPM4 PSMA7 KGD4 PKM C3 ENO3 S100A9 SOD2 HBD PDLIM5 AKAP12 FTH1 ARID4A PDIA3 HSPD1 HSD17B10 FUOM CMBL PGAM2 FABP3 ITIH3 PGAM1 FGG ACTN3 ITGAV PSMC3 CASQ2 JUP TPM3 CRYAB SLC25A11 SPTB PLEC LGALS7 HSPB1 COQ9 LDB3 LAP3 AOX1 ALDH7A1 MT-CO2 SERPINA1 TPM2 FLNA TGM2 TXN MB MYL7 TPM1 HRC DSP FGA HBB RPLP2 DMD SGTA HSPB6 ETFB P4HB PRDX3

Column: 41598_2020_77346_MOESM4_ESM.xlsx-Final_table_near_region-Unnamed_3
Caption: presented and summarized in subsections “final table” for each region in the supplemental dataset **3**  Supplementary Dataset 3
Genes (79): ALB MT-CO2 LAP3 PRDX3 ETFA IMPA1 HSD17B10 S100A9 SPTB HBD PLEC DMD SERPINA1 RPLP2 SLC25A11 TPM3 PSMA6 KGD4 FUOM ATP5IF1 ALDH7A1 HSPB6 JUP YWHAZ MYL7 AOX1 HSPD1 ECI1 PSMC3 FLNA SGTA C3 MDH1 SLMAP NDUFB7 ETFB TPM2 TPM4 DSP PGAM2 CASQ2 PKM SLC25A6 FABP3 SH3BGR LGALS7 AKAP12 CA2 TXN TPM1 YWHAE CAVIN1 MB TGM2 HBB ITGAV ACTN3 LDB3 ACTB ARID4A HSPB1 PDLIM5 PDIA3 APOA1 HRC PSMA2 PSMA7 LDHB PGAM1 ACADVL HBA1 ENO3 FTH1 CRYAB COQ9 ITIH3 FGG PRKAR1A FGA

Column: 41598_2020_77346_MOESM4_ESM.xlsx-Redundant_protein_far_region-Unnamed_3
Caption: presented and summarized in subsections “final table” for each region in the supplemental dataset **3**  Supplementary Dataset 3
Genes (124): COQ9 SELENBP1 EIF3J PYGM HBB ACO2 MYOZ2 ALDH6A1 PSMB5 RAD23B SLC25A5 NAXD GOT2 DLD ATP5MF ALB MLIP MYL4 MYL2 GPI HINT2 GOT1 SLC25A4 OXCT1 ATP5PO ALDH2 MYH9 PGM1 NDUFV1 HIBADH ATP5F1A MYL6 ACAT1 MYL3 ACAA2 CALR UBC BDH1 PSMB3 ATP5F1C DLST COL1A1 PTGR3 MB SERPING1 PGD PSMA7 MYOM1 EPHX2 ALDH7A1 PPP1R7 MYL10 ALDOA NDUFS2 DBI NDUFB4 FGA HADH CDNF ECHS1 FAH DCTN2 MPI LAMB1 ENO1 SOD2 MYH8 TTN ALDH1A1 ASAH1 ATP5F1B VDAC2 FGG SPTB IBA57 TTR CKMT2 FABP4 SCN2A ADHFE1 GPT NEBL MDH2 TPM1 PSME1 HADHB FUOM CANX ENO3 AIFM1 MYOM2 HRC MYBPC3 ACTA1 DECR1 SLC25A12 SUCLG2 NENF SUCLG1 VIM HSDL2 PRKACB IDH2 DES RPLP2 CS ECI1 ALDOC APOA4 LDB3 SLC25A3 ITIH4 VDAC1 AAMDC SERPINB1 RAD23A KGD4 PERM1 NDUFA10 HIBCH ETFA TCP1 GCSH SERPINC1

Column: 41598_2020_77346_MOESM4_ESM.xlsx-Final_table_far_region-Unnamed_3; 41598_2020_77346_MOESM5_ESM.xlsx-Proteins_of_interest-Unnamed_2
Caption: presented and summarized in subsections “final table” for each region in the supplemental dataset **3**  Supplementary Dataset 3
Genes (135): SERPING1 FGA HRC ATP5F1B NAXD DCTN2 COX6B1 HINT2 MPI CS BDH1 PPP1R7 MYH8 SERPINC1 GOT2 VDAC1 ORM1 ACAT1 SLC25A12 ACO2 FGG NDUFA10 ALDOA ENO3 TTN SLC25A4 FABP3 ALDOC UBC SCN2A MB HGD ALDH2 KGD4 ECHS1 HIBCH ENO1 COL1A1 TTR HBD MDH2 RPLP2 ECI1 MYOM2 AAMDC HADHB NDUFB10 SOD2 SUCLG2 DLD COQ9 FAH ANXA2 CRP PSME1 MYOZ2 FABP4 LAMB1 PSMA7 CANX DLST RAD23B SLC25A3 DBI ATP5PO ATP5MF MYH4 RAD23A TUBA4A ACAA2 ITIH4 GPT HIBADH DECR1 LDB3 SPTB OXCT1 PRDX6 MYL3 SELENBP1 ATP5F1C PYGM ASAH1 MYH3 PSMB3 MYH9 NEBL GPI APOA4 PRKACB ALDH1A1 GAPDH ATP5F1A PTGR3 NENF MLIP AIFM1 ETFA GOT1 PKM NDUFV1 MYL2 MYOM1 IDH2 HSDL2 VDAC2 MYL6 DES ACTA1 MYBPC3 EIF3J GPHN FUOM EPHX2 NDUFS2 SERPINB1 MYL10 MYH1 PERM1 CKMT2 CALR HBB PGM1 MYL4 TCP1 VIM TPM1 ALB UQCRC2 GCSH ADHFE1 NDUFB4 HADH PGD CAVIN1

Column: 41598_2020_77346_MOESM3_ESM.xlsx-171_peptidoforms_or_proteoforms-Unnamed_3
Caption: We were able to identify 171 peptidoforms and proteoforms without redundancy, this represented 9**2**  Supplementary Dataset 2
Genes (61): NBAS CCL27 SCN1A TTK SZT2 ITGAX COL1A2 COX5B MTFR1 NDUFA3 ATP5PF SVOP UBB WDR64 IL21 CHGB ATP5F1D C9orf78 DNHD1 ESAM COX5A TOB2 ADGRD1 MAP7D1 S100A8 EDDM13 CYP2S1 MB MYOZ2 ALB PKMYT1 OSM TNNC1 APOA2 INS TPM1 BMP5 S100A12 RNPC3 HPF1 CRYAB SUPT7L SLC4A10 HSP90AB1 VDAC2 ASCC3 HSPB1 SLC27A1 UBC MYL2 ITGA11 RARRES2 ZNF711 FER1L6 PNPLA6 ZNF227 TMEM95 HBB ASB14 TBC1D8 LENG9

Column: 41598_2020_77346_MOESM3_ESM.xlsx-Alignment_with_MALDI_peak-Unnamed_13
Caption: We were able to identify 171 peptidoforms and proteoforms without redundancy, this represented 9**2**  Supplementary Dataset 2
Genes (14): HSPB1 UBA52 UBC COX5A ATP5PF HSPE1 MB MTFR1 ALB HSP90AB1 SLC4A10 SVOP UBB TNNC1

Column: 41598_2020_Article_77346.nxml--Unnamed_4
Caption: represented 14 UniprotKB accession numbers and 11 unique genes in a mass range between **2**  MALDI-TOF tissular differential peaks identified by Top-down HR-MSGene nameALBHSPB1-COX5AHSP90AB1UBCUBA52HSP10MBTNNC1
Genes (9): TNNC1 MB HSPB1 COX5A UBA52 ALB HSP90AB1 UBC HSPE1
